Paper: PMC9478859
Gene lists read by software from the paper's tables and supplementary files (Rummagene). Names were converted to human gene symbols, whatever the organism studied; row order is not kept.

Column: fgene-13-933862.nxml--Cell_type
Caption: (Supplementary Figure S7). The analysis by TIMER (Table 2, Supplementary Table S1) and GEPIA (**Table 3**)  Correlation analysis between INHBB and macrophage associated markers in GEPIACorM1ROSIRF5PTGS2M2MRC1TAMCCR5CD80CD86MonocyteCD16CD115
Genes (9): CSF1R, MRC1, CD86, CD80, CCR5, IRF5, STIM1, ROS1, PTGS2

Column: Table1.DOCX-0-Gene_marker
Caption: Click here for additional data file
Genes (39): KRT20, FOXP3, CD38, KIR3DL1, CD8A, CEACAM8, MPO, STAT5A, GATA3, CD7, FUT4, STAT4, STAT3, IL12RB2, THBD, CD1C, IL2RA, CCR3, CD19, XCL1, ITGAX, SPI1, AHR, ICOS, CD8B, PDCD1, CXCR5, BCL6, CCR8, CCR10, IRF4, TGFBR2, IFNG, TBX21, ITGAM, STAT6, HAVCR2, STAT1, CTLA4
